Paper: PMC3842977
Gene lists read by software from the paper's tables and supplementary files (Rummagene). Names were converted to human gene symbols, whatever the organism studied; row order is not kept.

Column: pone.0081856.nxml--Unnamed_0
Genes (11): IL9, IL4, FABP2, LBP, IL7, IL10, CCL11, IRF6, CCL4, IL6, IL17A
